Gene lists read by software from the paper's tables and supplementary files (Rummagene). Names were converted to human gene symbols, whatever the organism studied; row order is not kept.

Genes (23): CD34, CD36, CDH5, CLEC1B, CLEC4M, CRHBP, DNASE1L3, EPAS1, F8, FCGR2B, FCN3, FLT4, KDR, LIFR, LYVE1, MAF, MCAM, NANOG, OIT3, PDPN, PECAM1, PROX1, TBXT
Column: 41598_2024_64195_MOESM1_ESM.pdf-0-Gene

Paper: PMC11180100
